Paper: PMC9117392
Source: Rummagene, which extracts columns of genes from supplementary tables. Genes are given as human symbols even where the study used another organism, and not in the table's order.

Column: NIHMS1756297-supplement-Supplementary_Data_6.xlsx-LR_PCR_Conditions-Gene
Caption: by an orthogonal long range PCR and Sanger sequencing method (Supplementary Table 1 and **Supplementary Data 6**)  Primer designs and reaction conditions for Long-Range PCR and Sanger Confirmation
Genes (8): FCGR2B, FLG, FXN, GTF2IRD2, HYDIN, MSRB2, NCF1, NLRP7

Column: NIHMS1756297-supplement-Supplementary_Data_6.xlsx-Confirmed_Variants-Unnamed_0
Caption: by an orthogonal long range PCR and Sanger sequencing method (Supplementary Table 1 and **Supplementary Data 6**)  Primer designs and reaction conditions for Long-Range PCR and Sanger Confirmation
Genes (9): CBS, DCLRE1C, FCGR2B, FLG, FXN, GTF2IRD2, HYDIN, NCF1, NLRP7

Column: NIHMS1756297-supplement-Supplementary_Data_7.txt--gene
Caption: CMRG benchmark (110 on GRCh37 and 100 on GRCh38) for multiple reasons detailed in **Supplementary Data 7**  Genes excluded from the CMRG benchmarks, with likely reasons for exclusion annotated for GRCh38 in the last column
Genes (379): A4GALT, ABCG8, ABO, ABR, ADAMTS10, ADAMTSL2, AFP, AGL, AGRN, ALOXE3, ANKRD11, ANO7, APOBEC1, APOBEC3H, APOC1, APOC2, APOC4, ARHGEF10, ASIP, ATPAF2, AXIN1, B3GAT3, BAX, BFSP2, BLOC1S3, BRAF, BSG, BTRC, C1R, C3, CABIN1, CALR3, CANT1, CASP10, CBR3, CBS, CCL3L1, CCL4L1, CD247, CD320, CD4, CD55, CDH15, CDH17, CEL, CFC1, CFC1B, CFD, CFHR1, CFHR3, CHL1, CHMP1A, CHRNA4, CLCN7, CLIP2, CNR2, COL18A1, COL6A1, COL6A2, COX14, COX6B1, CR1, CREB3L3, CRYAA, CTDP1, CYB5R3, CYP4F12, CYP4F3, D2HGDH, DAXX, DAZL, DCLRE1C, DEAF1, DGCR6, DIP2C, DLGAP2, DMPK, DNAAF4, DNAAF5, DNMT3L, DOK7, DPP6, DPY19L2, DRD4, DSPP, DUX4, ECHS1, EEF1A2, EHMT1, EIF2B5, EIF4E, ELANE, ENO3, ESPN, ESRRA, ETFB, ETHE1, EXTL2, F7, FAM20C, FAT1, FCGR1A, FCGR2B, FCGR3A, FGF3, FGFRL1, FKBP8, FLAD1, FLG, FLT4, FOXN1, FSCN2, FTCD, FUT1, FUT3, FXN, G6PC3, GAK, GALNT9, GALR1, GALT, GCGR, GCSH, GDF3, GIP, GIPC3, GNPTG, GOLGA3, GP1BA, GP6, GPI, GPIHBP1, GRIN1, GRK1, GSTM1, GSTT1, GTF2I, GTF2IRD2, GUSB, GYPA, GYPB, GYPE, HBG1, HBM, HCN2, HCN3, HES7, HLA-B, HLA-DQB1, HLA-DRB1, HMGCL, HMX1, HNF1A, HOMER2, HOXB8, HPD, HSD11B2, HYAL1, HYDIN, IFITM3, IFNL3, IKBKB, IKZF1, IMPA1, INPP5D, INPP5E, INSL3, INSR, JAG2, KANSL1, KATNAL2, KCNE1, KCNJ18, KCNV2, KDM2B, KIR2DL1, KIR2DL3, KIR3DL1, KISS1, KISS1R, KLF11, KLF14, KLK4, KMT2C, KNG1, KRTAP1-1, LAMB1, LBR, LCE3B, LHFPL5, LIPN, LIX1, LMF1, LMNB2, LPA, LRIG2, LRPAP1, LZTFL1, MAFA, MAN1B1, MAP2K3, MARVELD2, MASP2, MBOAT7, MC1R, MDK, MEST, MLC1, MLPH, MOGS, MPG, MRC1, MST1R, MUC1, MUC16, MUC3A, MUC4, MUC5B, MUSK, MYO9B, MYOT, MYT1, NACA, NAIP, NAPRT, NCF1, NCR3, NDUFA6, NDUFAF1, NDUFB1, NDUFV3, NFKBIL1, NLRP12, NLRP2, NLRP7, NOD1, NOTCH2, NPM1, NPPA, NSMF, NUTM2B, NUTM2D, OCLN, OPRL1, OR12D2, OR4F5, OR51A2, ORC6, P2RX2, P2RX5, PADI4, PAPSS2, PCBP1, PCCB, PCDHA10, PCMT1, PDE4DIP, PDE6B, PDLIM3, PDPK1, PDSS1, PEX5, PGAM5, PGAP6, PHKG2, PIGV, PKD1, PKN3, PLA2G10, PLTP, PMS2, PNKP, POLG2, PPIA, PPIP5K1, PRG4, PRKCG, PRODH, PROZ, PRSS2, PSPH, PTEN, PTK6, PTPRC, PTPRN2, PTPRQ, PXDN, RFX2, RGPD3, RHCE, RHOA, RNF212, RNF213, RPIA, RPL22, RPN1, RPS17, RXYLT1, SAR1B, SBK3, SDHA, SEC63, SEMG1, SERPINF2, SH2B1, SHANK2, SHANK3, SIGLEC16, SIRT3, SKIC3, SLC17A5, SLC22A1, SLC22A12, SLC26A9, SLC27A4, SLC27A5, SLC29A4, SLC5A11, SLC6A18, SLC6A3, SMG1, SMN1, SMN2, SMOC2, SNTG2, SOHLH1, SPATA31C1, SPI1, SPRN, SRGAP2, SRR, SSTR5, STK11, STXBP2, SULT1A1, SUZ12, TAPBP, TAS2R45, TAS2R46, TBXA2R, TCF3, TERT, TFPT, THBS2, TJP2, TM4SF19, TMC6, TMEM114, TNNI3, TNNT1, TNNT3, TPCN2, TPO, TRAPPC10, TRMT1, TRPM4, TTLL1, TUBGCP6, TWIST2, TYK2, TYMS, U2AF1, UGT2A1, UGT2A2, UGT2B17, UGT2B28, UNKL, USP8, UTP4, UVSSA, VANGL1, VKORC1, VPS53, ZAN, ZNF141, ZNF407, ZNF419, ZNF469, ZNF479

Column: NIHMS1756297-supplement-Supplementary_Data_1.xlsx-MERGED-Gene
Caption: list of “High Priority Clinical Genes” that are commonly tested for clinical inherited diseases (**Supplementary Data 1**)  Additional characteristics of high priority clinical genes
Genes (853): AASS, ABCB1, ABCC8, ABCC9, ABCD1, ABCG2, ABCG5, ABCG8, ABHD12, ABL2, ACAD8, ACAD9, ACADM, ACADS, ACADSB, ACADVL, ACAT1, ACSL4, ACTA2, ACTC1, ACTG1, ACTN2, ACVRL1, ADA, ADAMTS13, ADAMTS2, ADAMTSL2, ADGRV1, ADNP, AFF2, AGA, AGL, AGPS, AGXT, AHCY, AIFM1, AIRE, ALDH3A2, ALDH4A1, ALDH7A1, ALDOB, ALG13, ALG6, ALG9, ALK, ALMS1, ALPK3, ALPL, AMT, ANKRD11, ANKRD26, ANO5, ANO6, AP1S2, AP3B1, APC, APOB, AQP5, ARG1, ARHGEF9, ARID1B, ARL13B, ARPC1B, ARSA, ARX, ASL, ASNS, ASPA, ASS1, ATF6, ATM, ATP5MK, ATP6V1B1, ATP7A, ATP7B, ATRX, AUH, AUTS2, AXIN2, BAG3, BAP1, BARD1, BBS1, BBS10, BBS12, BBS2, BCAT2, BCHE, BCKDHA, BCKDHB, BCKDK, BCS1L, BIN1, BLM, BMPR1A, BRAF, BRCA1, BRCA2, BRIP1, BRWD3, BSND, BTD, BUB1B, C1QB, CA5A, CABP2, CACNA1C, CACNA1D, CACNA1S, CAPN3, CASK, CBL, CBS, CC2D1A, CD3E, CDC14A, CDC73, CDH1, CDH23, CDK4, CDKL5, CDKN1B, CDKN2A, CEACAM16, CEBPA, CEP57, CEP78, CERKL, CFC1, CFL2, CFTR, CHD2, CHD7, CHD8, CHEK2, CHM, CHRNA4, CHRNA7, CIB2, CISD2, CLCN4, CLDN14, CLIC5, CLN3, CLN5, CLN6, CLN8, CLPP, CLRN1, CNGB3, COCH, COL11A2, COL2A1, COL3A1, COL4A3, COL4A4, COL4A5, COL9A3, CORO1A, COX10, CPS1, CPT1A, CPT2, CREBBP, CSRP3, CTCF, CTH, CTNS, CTSK, CUL4B, CYBA, CYLD, CYP11B1, CYP11B2, CYP21A2, CYP27A1, CYP2B6, CYP2C19, CYP2C9, CYP2D6, CYP3A5, CYP4F2, DBT, DDB2, DDX3X, DDX41, DEPDC5, DES, DHCR7, DHDDS, DIAPH1, DICER1, DIS3L2, DLD, DLG3, DMD, DNAH5, DNAI1, DNAI2, DNM1, DNM2, DNMT1, DPYD, DSC2, DSG2, DSP, DSPP, DYRK1A, DYSF, EARS2, ECHS1, EDN3, EDNRB, EEF1A2, EFEMP2, EGFR, EHMT1, ELAC2, ELANE, ELP1, ENG, EPCAM, EPM2A, EPS8, EPS8L2, ERCC2, ERCC3, ERCC4, ERCC5, ERCC6, ERCC8, ESPN, ESRRB, ETFA, ETFB, ETFDH, ETHE1, ETV6, EVC, EVC2, EXT1, EXT2, EYA1, EYA4, EYS, F10, F11, F12, F13A1, F13B, F2, F5, F7, F8, F9, FAH, FAM161A, FANCA, FANCC, FANCE, FANCF, FANCG, FANCL, FARS2, FBN1, FERMT3, FGA, FGB, FGD1, FGD4, FGF3, FGFR3, FGG, FH, FKRP, FKTN, FLAD1, FLCN, FLG, FLNC, FMO3, FMR1, FOLR1, FOXE3, FOXG1, FOXP1, FOXP2, FOXRED1, FTSJ1, FXN, G6PC1, G6PD, GAA, GABRA1, GABRB3, GABRG2, GALC, GALK1, GALT, GAMT, GATA2, GATA3, GATM, GBA1, GBE1, GCDH, GCK, GDAP1, GDI1, GFI1B, GFM1, GFM2, GIPC3, GJB1, GJB2, GJB3, GJB6, GLA, GLB1, GLDC, GLUL, GNAO1, GNB4, GNE, GNPAT, GNPTAB, GNPTG, GP1BA, GP1BB, GP6, GP9, GPC3, GPSM2, GREM1, GRHL2, GRHPR, GRIA3, GRIN1, GRIN2A, GRIN2B, GRK1, GRXCR1, GRXCR2, GSDME, GSS, GSTZ1, GTPBP3, HACD1, HADH, HADHA, HADHB, HBA1, HBA2, HBB, HDAC8, HEXA, HEXB, HFE, HGD, HGF, HGSNAT, HIBCH, HLA-A, HLA-B, HLCS, HMGCL, HMGCS2, HNF1A, HNF1B, HNF4A, HNRNPK, HOGA1, HOMER2, HOXA1, HOXB13, HPD, HPRT1, HPS1, HPS3, HPS4, HRAS, HSD17B10, HSD17B4, HUWE1, HYDIN, HYLS1, IDS, IDUA, IFNL3, IKBKG, IL1RAPL1, IL2RG, ILDR1, INS, IQSEC2, ITGA2B, ITGB3, ITK, IVD, JPH2, JUP, KBTBD13, KCNA2, KCNB1, KCNE1, KCNH2, KCNJ11, KCNQ1, KCNQ2, KCNQ4, KCNT1, KCTD7, KDM5C, KIF1A, KIR3DL1, KIT, KLHL24, KLHL40, KLHL41, KRAS, KRT81, KRT86, KYNU, L1CAM, LAMA2, LAMA3, LAMB1, LAMB3, LAMC2, LAMP2, LARS2, LBR, LDLR, LGI1, LHFPL5, LIPA, LITAF, LMAN1, LMNA, LMOD3, LOX, LOXHD1, LPA, LPIN1, LRPAP1, LRPPRC, LRTOMT, LYST, LZTR1, MAN1B1, MAN2B1, MAOA, MAP2K1, MAP2K2, MAP3K20, MARVELD2, MAT1A, MBD5, MBTPS2, MCCC1, MCCC2, MCOLN1, MECP2, MED12, MED17, MED23, MEF2C, MEFV, MEGF10, MEN1, MESP2, MET, MFAP5, MID1, MITF, MKS1, MLC1, MLH1, MLH3, MLYCD, MMAA, MMAB, MMACHC, MMUT, MPI, MPL, MRPS34, MSH2, MSH3, MSH6, MSRB3, MSX2, MTFMT, MTHFR, MTM1, MTMR2, MTTP, MUTYH, MYBPC3, MYH11, MYH14, MYH2, MYH7, MYH9, MYL2, MYL3, MYLK, MYO15A, MYO3A, MYO6, MYO7A, MYPN, NADK2, NAGLU, NAGS, NAT2, NBEAL2, NBN, NCF1, NDP, NDUFA1, NDUFA2, NDUFA9, NDUFAF5, NDUFS1, NDUFS3, NDUFS4, NDUFS6, NDUFS7, NDUFS8, NDUFV1, NEB, NEXMIF, NEXN, NF1, NF2, NGLY1, NHS, NIPBL, NLGN3, NLGN4X, NPC1, NPC2, NPHS1, NPHS2, NR0B1, NR2E3, NRAS, NRXN1, NSD1, NSUN2, NTRK1, NUBPL, NUDT15, OAT, OCLN, OCRL, OFD1, OPA3, OPN1LW, OPN1MW, ORAI1, OSBPL2, OTC, OTOA, OTOF, OTOG, OTOGL, P2RX2, PACS1, PAH, PAK3, PALB2, PAX3, PC, PCCA, PCCB, PCDH15, PCDH19, PCSK9, PDGFRA, PDHA1, PDZD7, PET100, PEX1, PEX10, PEX11B, PEX12, PEX13, PEX14, PEX16, PEX19, PEX2, PEX26, PEX3, PEX5, PEX6, PEX7, PFKM, PHF6, PHF8, PHGDH, PHYH, PIGA, PIK3R1, PJVK, PKD1, PKD2, PKHD1, PKP2, PLA2G4A, PLG, PLN, PLP1, PMM2, PMS2, PNKP, PNPT1, POGZ, POLD1, POLE, POLG, POLH, POMGNT1, PORCN, POU3F4, POU4F3, PPP1CB, PPT1, PQBP1, PRKAG2, PRKAR1A, PRKCSH, PRKG1, PROC, PROP1, PROS1, PRPS1, PRRT2, PRSS1, PSAT1, PSPH, PTCH1, PTCHD1, PTEN, PTPN11, PTPRQ, PTS, PURA, PUS1, PYCR1, PYGM, PYROXD1, QDPR, RAB39B, RAD21, RAD51C, RAD51D, RAF1, RAG2, RAI1, RAPSN, RARS2, RASGRP2, RB1, RBM20, RBM8A, RDX, RECQL, RECQL4, RET, RHBDF2, RHCE, RIPOR2, RIT1, RPE65, RPS10, RPS17, RPS24, RPS6KA3, RRAS2, RS1, RTEL1, RUNX1, RYR1, RYR2, S1PR2, SACS, SAMD9, SBDS, SCARB2, SCN1A, SCN2A, SCN5A, SCN8A, SCO2, SDHA, SDHAF2, SDHB, SDHC, SDHD, SEPSECS, SERPINA1, SERPINB6, SERPINC1, SGCA, SGCB, SGCD, SGCG, SGSH, SHANK2, SHANK3, SHOC2, SIX1, SKI, SLC12A6, SLC16A2, SLC17A5, SLC17A8, SLC19A3, SLC22A5, SLC25A15, SLC25A20, SLC25A22, SLC25A4, SLC25A46, SLC26A2, SLC26A4, SLC2A1, SLC35A3, SLC37A4, SLC3A1, SLC52A2, SLC52A3, SLC6A4, SLC6A8, SLC7A9, SLC9A6, SLCO1B1, SLITRK6, SMAD2, SMAD3, SMAD4, SMARCA1, SMARCA4, SMARCB1, SMARCE1, SMC1A, SMC3, SMN1, SMN2, SMPD1, SMPX, SMS, SOS1, SOS2, SOX10, SOX9, SPEG, SPRED1, SPTAN1, ST3GAL3, STAC3, STAR, STAT5B, STIM1, STK11, STRC, STXBP1, SUCLA2, SUCLG1, SUFU, SUMF1, SUOX, SURF1, SYN1, SYNE4, SYNGAP1, TACO1, TAT, TBC1D24, TBL1XR1, TCF4, TCIRG1, TCOF1, TECPR2, TECTA, TERT, TGFB2, TGFBR1, TGFBR2, TGM1, TH, TIMM8A, TMC1, TMEM216, TMEM43, TMIE, TMPRSS3, TNNC1, TNNI3, TNNT1, TNNT2, TNXB, TP53, TPM1, TPMT, TPP1, TPRN, TRAPPC9, TRDN, TRIOBP, TRMU, TSC1, TSC2, TSFM, TTC19, TTN, TTPA, TTR, TUBB2B, TUBB4B, TUSC3, TYMP, UBE2A, UBE3A, UGT1A1, UPB1, UPF3B, USH1C, USH1G, USH2A, VHL, VKORC1, VPS13A, VPS13B, VPS53, VRK1, VSX2, WAS, WDR45, WFS1, WHRN, WRAP53, WRN, WT1, XPA, XPC, YARS1, ZDHHC9, ZEB2, ZFYVE26, ZNF292

Column: NIHMS1756297-supplement-Supplementary_Data_1.xlsx-Clingen-GENE; NIHMS1756297-supplement-Supplementary_Data_1.xlsx-Clingen-HGNC
Caption: list of “High Priority Clinical Genes” that are commonly tested for clinical inherited diseases (**Supplementary Data 1**)  Additional characteristics of high priority clinical genes
Genes (854): A2ML1, AARS1, AASS, ABCC9, ABCD1, ABCG5, ABCG8, ABHD12, ACAD8, ACAD9, ACADL, ACADM, ACADS, ACADSB, ACADVL, ACAT1, ACSL4, ACTA1, ACTA2, ACTC1, ACTG1, ACTN2, ACVRL1, ADAMTS13, ADAR, ADCY1, ADGRV1, ADNP, AFF2, AGPS, AHCY, AIFM1, AKAP9, ALDH4A1, ALDH6A1, ALDH7A1, ALG13, ALG8, ALG9, ALK, ALMS1, ALPK3, AMT, ANK2, ANKRD1, ANKRD11, ANKRD26, ANO5, ANO6, AP1S2, AP3B1, AP3D1, APC, APOB, AQP5, ARG1, ARHGEF6, ARHGEF9, ARID1B, ARL13B, ARL2BP, ARPC1B, ARX, ASL, ASNS, ASS1, ATF6, ATM, ATP5MK, ATP6V1B1, ATP7A, ATP7B, ATRX, AUH, AUTS2, AXIN2, BAG3, BAP1, BARD1, BCAT2, BCKDHA, BCKDHB, BCKDK, BCS1L, BDP1, BGN, BIN1, BLK, BLM, BMPR1A, BRAF, BRCA1, BRCA2, BRIP1, BRWD3, BSND, BTD, BUB1B, C1QB, CA5A, CABP2, CACNA1C, CACNA1D, CACNA1H, CACNA2D1, CACNB2, CACNB4, CALR3, CASK, CASQ2, CBL, CBS, CC2D1A, CCDC50, CCDC78, CD164, CD3E, CDC14A, CDC73, CDH1, CDH2, CDH23, CDK4, CDKL5, CDKN1B, CDKN2A, CEACAM16, CEBPA, CEMIP, CEP57, CEP78, CFL2, CHD1L, CHD2, CHD7, CHD8, CHEK1, CHEK2, CHRNA4, CIB2, CISD2, CLCN4, CLDN14, CLIC5, CLN8, CLPP, CLRN1, CNTNAP2, COCH, COL11A2, COL2A1, COL3A1, COL4A5, COL4A6, COL9A1, COL9A2, COL9A3, COX10, COX15, CPS1, CPT1A, CPT2, CREBBP, CRYM, CSRP3, CTCF, CTF1, CTH, CTNNA1, CTNNA3, CUL4B, CYLD, DBT, DCDC2, DDB2, DDX3X, DDX41, DEPDC5, DES, DHCR7, DIABLO, DIAPH1, DIAPH3, DICER1, DIS3L2, DLD, DLG3, DMGDH, DMXL2, DNM1, DNM2, DNMT1, DSC2, DSG2, DSP, DSPP, DTNA, DYRK1A, DYSF, EARS2, ECHS1, EDN3, EDNRB, EEF1A2, EFEMP2, EFHC1, EGFR, EHMT1, ELAC2, ELANE, ELMOD3, ENG, EPCAM, EPHX1, EPM2A, EPS8, EPS8L2, ERCC2, ERCC3, ERCC4, ERCC5, ESPN, ESRRB, ETFA, ETFB, ETFDH, ETHE1, ETV6, EVC, EVC2, EXO1, EXT1, EXT2, EYA1, EYA4, F10, F11, F12, F13A1, F13B, F2, F5, F7, F8, F9, FAH, FAN1, FANCA, FANCC, FANCE, FANCF, FANCG, FANCL, FARS2, FBN1, FBN2, FERMT3, FGA, FGB, FGD1, FGD4, FGF3, FGFR3, FGG, FH, FKRP, FKTN, FLAD1, FLCN, FLNA, FLNC, FMO3, FMR1, FOLR1, FOXE3, FOXG1, FOXI1, FOXP1, FOXP2, FOXRED1, FTSJ1, FXN, GAA, GABRA1, GABRB3, GABRG2, GALNT12, GAMT, GATA2, GATA3, GATAD1, GATM, GBA1, GCDH, GCK, GDAP1, GDI1, GEN1, GFI1B, GFM1, GFM2, GIPC3, GJA1, GJB1, GJB2, GJB3, GJB6, GLA, GLDC, GLUL, GNAO1, GNB4, GNMT, GNPAT, GP1BA, GP1BB, GP6, GP9, GPC3, GPD1L, GPSM2, GREM1, GRHL2, GRIA3, GRIN1, GRIN2A, GRIN2B, GRIN2D, GRXCR1, GRXCR2, GSDME, GSS, GSTZ1, GTPBP3, HAAO, HACD1, HADH, HADHA, HADHB, HARS1, HARS2, HCN4, HDAC8, HEXA, HGD, HGF, HIBCH, HMGCL, HMGCS2, HNF1A, HNF1B, HNF4A, HNRNPK, HOMER2, HOXA1, HPD, HPRT1, HPS1, HPS3, HPS4, HRAS, HSD17B10, HSD17B4, HUWE1, IARS2, IDS, IDUA, IL1RAPL1, ILDR1, ILK, INS, IQSEC2, ITGA2B, ITGB3, ITK, IVD, JPH2, JUP, KARS1, KAT6B, KBTBD13, KCNA2, KCNB1, KCND3, KCNE1, KCNE3, KCNE5, KCNH2, KCNJ10, KCNJ11, KCNJ8, KCNQ1, KCNQ2, KCNQ4, KCNT1, KCTD7, KDM5C, KIF1A, KIT, KITLG, KLF10, KLF11, KLHL24, KLHL40, KLHL41, KRAS, KYNU, L1CAM, LAMA4, LAMB1, LAMP2, LARS2, LBR, LDB3, LGI1, LHFPL5, LITAF, LMAN1, LMNA, LMOD3, LOX, LOXHD1, LPIN1, LRPAP1, LRPPRC, LRRC10, LRTOMT, LYST, LZTR1, MAGI2, MAN1B1, MAOA, MAP2K1, MAP2K2, MAP3K20, MARVELD2, MAT1A, MAT2A, MBD5, MBTPS2, MCCC1, MCCC2, MCM2, MCPH1, MECP2, MED12, MED23, MEF2C, MEGF10, MEN1, MET, MFAP5, MIB1, MID1, MITF, MLH1, MLH3, MLYCD, MMACHC, MMUT, MRAS, MRE11, MRPS34, MSH2, MSH3, MSH6, MSRB3, MSX2, MTFMT, MTHFR, MTM1, MTMR2, MUTYH, MYBPC3, MYH11, MYH14, MYH2, MYH6, MYH7, MYH9, MYL1, MYL2, MYL3, MYLK, MYLK2, MYO15A, MYO18B, MYO1A, MYO1C, MYO1F, MYO3A, MYO6, MYO7A, MYO9A, MYOM1, MYOZ2, MYPN, NADK2, NAGS, NARS2, NBEAL2, NBN, NDP, NDUFA1, NDUFA10, NDUFA12, NDUFA2, NDUFA9, NDUFAF4, NDUFS1, NDUFS3, NDUFS4, NDUFS7, NDUFS8, NDUFV1, NDUFV2, NEB, NEXMIF, NEXN, NF1, NF2, NFKBIZ, NGLY1, NHP2, NHS, NIPBL, NLGN3, NLGN4X, NOTCH1, NPPA, NRAS, NRXN1, NSD1, NSDHL, NSUN2, NUBPL, OAT, OBSCN, OCRL, OFD1, ORAI1, OSBPL2, OTC, OTOA, OTOF, OTOG, OTOGL, P2RX2, PACS1, PAH, PAK3, PALB2, PAX3, PCCA, PCCB, PCDH15, PCDH19, PCSK9, PDGFRA, PDHA1, PDLIM3, PDZD7, PET100, PET117, PEX1, PEX10, PEX11B, PEX12, PEX13, PEX14, PEX16, PEX19, PEX2, PEX26, PEX3, PEX5, PEX6, PEX7, PHF6, PHF8, PHGDH, PIGA, PIK3CA, PIK3R1, PJVK, PKD1, PKD2, PKP2, PLA2G4A, PLG, PLN, PLP1, PMS1, PMS2, PNKP, PNPT1, POGZ, POLD1, POLE, POLH, POMGNT1, PORCN, POU3F4, POU4F3, PPP1CB, PQBP1, PRDM16, PRICKLE1, PRKAG2, PRKAR1A, PRKCSH, PRKG1, PROC, PRODH2, PROS1, PRPS1, PRRT2, PRSS1, PSAT1, PSD3, PSEN2, PSPH, PTCD3, PTCH1, PTCH2, PTCHD1, PTEN, PTPN11, PTPRJ, PTPRQ, PTS, PURA, PYCR1, PYROXD1, QDPR, RAB28, RAB39B, RAD21, RAD50, RAD51C, RAD51D, RAF1, RAI1, RANGRF, RASA1, RASA2, RASGRP2, RB1, RBM20, RBM8A, RDX, RECQL, RECQL4, RELN, RET, RHBDF2, RINT1, RIPOR2, RIT1, RNF43, ROR1, RPE65, RPL10, RPS10, RPS20, RPS24, RPS6KA3, RRAS, RRAS2, RUNX1, RYR2, RYR3, S1PR2, SARDH, SBDS, SCARB2, SCN10A, SCN1A, SCN1B, SCN2A, SCN2B, SCN3B, SCN4B, SCN5A, SCN8A, SCN9A, SCO2, SDHA, SDHAF1, SEC61B, SEMA4A, SERPINB6, SERPINB8, SERPINC1, SGCA, SGCB, SGCD, SGCG, SHANK2, SHANK3, SHOC2, SHROOM4, SIK1, SIX1, SIX5, SKI, SLC16A2, SLC17A8, SLC19A3, SLC1A1, SLC22A5, SLC25A15, SLC25A19, SLC25A20, SLC25A22, SLC25A4, SLC25A46, SLC26A2, SLC26A4, SLC26A5, SLC2A1, SLC2A10, SLC36A2, SLC3A1, SLC44A4, SLC52A1, SLC52A2, SLC52A3, SLC6A4, SLC6A8, SLC7A9, SLC9A6, SLC9A9, SLITRK6, SLMAP, SLX4, SMAD2, SMAD3, SMAD4, SMARCA1, SMARCA4, SMARCB1, SMARCE1, SMC1A, SMC3, SMPX, SMS, SNAI2, SNTA1, SOS1, SOS2, SOX10, SOX9, SPEG, SPRED1, SPTAN1, SRPX2, ST3GAL3, STAC3, STIM1, STK11, STRC, STXBP1, SUCLA2, SUCLG1, SUFU, SUOX, SURF1, SYN1, SYNE4, SYNGAP1, SYP, TACO1, TAT, TBC1D24, TBL1XR1, TBX20, TCAP, TCF4, TCOF1, TDO2, TECTA, TERT, TGFB2, TGFB3, TGFBR1, TGFBR2, TH, TIMM8A, TJP1, TJP2, TMC1, TMEM132E, TMEM43, TMIE, TMPO, TMPRSS3, TMTC2, TNC, TNNC1, TNNC2, TNNI3, TNNI3K, TNNT1, TNNT2, TNNT3, TP53, TPM1, TPRN, TRAPPC9, TRDN, TRIM63, TRIOBP, TRPM4, TSC1, TSC2, TSFM, TSPAN7, TSPEAR, TTC19, TTN, TTR, TUBB4B, TUSC3, UBE2A, UBE3A, UPF3B, UQCRQ, USH1C, USH1G, USH2A, VCL, VHL, VKORC1, VPS13B, VPS8, WAS, WBP2, WDR45, WFS1, WHRN, WRAP53, WRN, WT1, XPA, XPC, XRCC2, XRCC4, YARS1, ZDHHC9, ZEB2, ZNF292, ZNF711, ZNF81

Column: NIHMS1756297-supplement-Supplementary_Data_1.xlsx-ACMG_SF_2_0-ACTA2
Caption: list of “High Priority Clinical Genes” that are commonly tested for clinical inherited diseases (**Supplementary Data 1**)  Additional characteristics of high priority clinical genes
Genes (58): ACTC1, APC, APOB, ATP7B, BMPR1A, BRCA1, BRCA2, CACNA1S, COL3A1, DSC2, DSG2, DSP, FBN1, GLA, KCNH2, KCNQ1, LDLR, LMNA, MEN1, MLH1, MSH2, MSH6, MUTYH, MYBPC3, MYH11, MYH7, MYL2, MYL3, NF2, OTC, PCSK9, PKP2, PMS2, PRKAG2, PTEN, RB1, RET, RYR1, RYR2, SCN5A, SDHAF2, SDHB, SDHC, SDHD, SMAD3, SMAD4, STK11, TGFBR1, TGFBR2, TMEM43, TNNI3, TNNT2, TP53, TPM1, TSC1, TSC2, VHL, WT1

Column: NIHMS1756297-supplement-Supplementary_Data_1.xlsx-CPIC-Gene
Caption: list of “High Priority Clinical Genes” that are commonly tested for clinical inherited diseases (**Supplementary Data 1**)  Additional characteristics of high priority clinical genes
Genes (125): ABCB1, ABCC4, ABCG2, ABL2, ACE, ADD1, ADORA2A, ADRB2, ANKK1, APOE, ASL, ASS1, ATIC, BCHE, C11orf65, C8orf34, CACNA1S, CALU, CBR3, CCHCR1, CES1, CETP, CFTR, CHRNA3, COL22A1, COMT, COQ2, CPS1, CRHR1, CRHR2, CYB5R1, CYB5R2, CYB5R3, CYB5R4, CYP2B6, CYP2C19, CYP2C8, CYP2C9, CYP2D6, CYP3A4, CYP3A5, CYP4F2, DPYD, DRD2, DYNC2H1, EGF, EPHX1, ERCC1, F5, FCGR3A, FDPS, FKBP5, FLOT1, G6PD, GBA1, GGCX, GNB3, GP1BA, GRIK4, GSTM1, GSTP1, HAS3, HLA-A, HLA-B, HLA-C, HLA-DPB1, HLA-DQA1, HLA-DRB1, HMGCR, HPRT1, HTR1A, HTR2A, HTR2C, IFNL3, IFNL4, ITPA, KCNIP4, KIF6, LDLR, LPA, LTC4S, MC4R, MTHFR, MTRR, NAGS, NAT1, NAT2, NEDD4L, NQO1, NT5C2, NUDT15, OPRM1, OTC, POLG, PRKCA, PROC, PROS1, PTGFR, PTGS1, RYR1, SCN1A, SEMA3C, SERPINC1, SLC28A3, SLC47A2, SLC6A4, SLCO1B1, SOD2, TANC1, TCF7L2, TMEM43, TNF, TP53, TPMT, TXNRD2, TYMS, UGT1A1, UGT1A4, UGT2B15, UMPS, VDR, VKORC1, XPC, XRCC1, YEATS4

Column: NIHMS1756297-supplement-Supplementary_Data_1.xlsx-ACOG-BLM
Caption: list of “High Priority Clinical Genes” that are commonly tested for clinical inherited diseases (**Supplementary Data 1**)  Additional characteristics of high priority clinical genes
Genes (14): ASPA, CFTR, DMD, ELP1, FANCC, FMR1, GBA1, HBA1, HBA2, HBB, HEXA, MCOLN1, SMN1, SMPD1

Column: NIHMS1756297-supplement-Supplementary_Data_1.xlsx-NCCNESMO-Genes
Caption: list of “High Priority Clinical Genes” that are commonly tested for clinical inherited diseases (**Supplementary Data 1**)  Additional characteristics of high priority clinical genes
Genes (49): APC, AXIN2, BAP1, BMPR1A, BRCA1, BRCA2, BRIP1, CASR, CDH1, CDKN2A, CFTR, CHEK2, CPA1, CTRC, DICER1, EGFR, EPCAM, FH, FLCN, GATA2, HOXB13, MEN1, MITF, MLH1, MSH2, MSH6, MUTYH, NBN, NF1, PALB2, PMS2, POLE, PRSS1, PTEN, RAD51C, RAD51D, RB1, RET, SDHA, SDHAF2, SDHB, SDHC, SDHD, SMAD4, SPINK1, STK11, TP53, TSC2, VHL

Column: NIHMS1756297-supplement-Supplementary_Data_1.xlsx-Counsyl-Gene
Caption: list of “High Priority Clinical Genes” that are commonly tested for clinical inherited diseases (**Supplementary Data 1**)  Additional characteristics of high priority clinical genes
Genes (234): ABCC8, ABCD1, ACADM, ACADS, ACADVL, ADA, ADAMTS2, AGA, AGL, AGXT, AIRE, ALDH3A2, ALDOB, ALG6, ALMS1, ALPL, AMT, ARG1, ARSA, ASL, ASNS, ASPA, ASS1, ATM, ATP6V1B1, ATP7A, ATP7B, BBS1, BBS10, BBS12, BBS2, BCHE, BCKDHA, BCKDHB, BCS1L, BLM, BTD, CAPN3, CBS, CERKL, CFTR, CHM, CLN3, CLN5, CLN6, CLN8, CLRN1, CNGB3, COL4A3, COL4A4, COL4A5, CPS1, CPT1A, CPT2, CTNS, CTSK, CYBA, CYP11B1, CYP11B2, CYP21A2, CYP27A1, DBT, DHCR7, DHDDS, DLD, DMD, DNAH5, DNAI1, DNAI2, DPYD, DYSF, ELP1, ERCC6, ERCC8, EVC, EVC2, EYS, F11, F2, F5, FAH, FAM161A, FANCA, FANCC, FKRP, FKTN, FMR1, G6PC1, G6PD, GAA, GALC, GALK1, GALT, GBA1, GBE1, GCDH, GJB2, GJB6, GLA, GLB1, GLDC, GNE, GNPTAB, GNPTG, GRHPR, HADHA, HBA1, HBA2, HBB, HEXA, HEXB, HFE, HGD, HGSNAT, HLCS, HMGCL, HOGA1, HPS3, HSD17B4, HYLS1, IDS, IDUA, IL2RG, IVD, KCNJ11, LAMA2, LAMA3, LAMB3, LAMC2, LIPA, LOXHD1, LRPPRC, MAN2B1, MCOLN1, MED17, MEFV, MESP2, MKS1, MLC1, MMAA, MMAB, MMACHC, MMUT, MPI, MPL, MTHFR, MTM1, MTTP, MYO7A, NAGLU, NBN, NDUFAF5, NDUFS4, NDUFS6, NEB, NPC1, NPC2, NPHS1, NPHS2, NR0B1, NR2E3, NTRK1, OAT, OPA3, OTC, PAH, PC, PCCA, PCCB, PCDH15, PEX1, PEX10, PEX12, PEX2, PEX6, PEX7, PFKM, PHGDH, PHYH, PKHD1, PMM2, POMGNT1, PPT1, PROP1, PTS, PUS1, PYGM, RAG2, RAPSN, RARS2, RPE65, RS1, RTEL1, SACS, SAMD9, SEPSECS, SERPINA1, SGCA, SGCB, SGCD, SGCG, SGSH, SLC12A6, SLC17A5, SLC22A5, SLC26A2, SLC26A4, SLC35A3, SLC37A4, SMN1, SMPD1, STAR, SUMF1, TAT, TCIRG1, TECPR2, TGM1, TH, TMEM216, TPP1, TRMU, TTPA, TYMP, UPB1, USH1C, USH2A, VPS13A, VPS13B, VPS53, VRK1, VSX2, XPA, XPC, ZFYVE26

Column: NIHMS1756297-supplement-Supplementary_Data_1.xlsx-Mandelker_Table_1-Gene
Caption: list of “High Priority Clinical Genes” that are commonly tested for clinical inherited diseases (**Supplementary Data 1**)  Additional characteristics of high priority clinical genes
Genes (33): ADAMTSL2, CFC1, CHRNA7, CORO1A, FLG, GBA1, GRK1, HBA1, HBA2, HYDIN, IKBKG, KIR3DL1, KRT81, KRT86, LPA, NCF1, NEB, OCLN, OPN1LW, OPN1MW, OTOA, PMS2, PRSS1, RHCE, RPS17, SDHA, SMN1, SMN2, STAT5B, STRC, TNXB, TTN, TUBB2B
